Paper: PMC7796570
Source: Rummagene, which extracts columns of genes from supplementary tables. Genes are given as human symbols even where the study used another organism, and not in the table's order.

Column: 12864_2020_7340_MOESM4_ESM.xlsx-Table_S7-Unnamed_4
Caption: Individual genomes of 30 Jiaxian Red cattle were generated to ~ **1**  Additional file 4: Table S1. Summary of sequencing data. Table S2. List of additional cattle samples for analysis of genetic background in Jiaxian Red cattle. Table S3. Distribution of SNPs identified in cattle breeds within various genomic regions annotated by ANNOVAR. Table S4. GO enrichment results for the genes containing specific nsSNPs > 5 in Jiaxian Red cattle. Table S5. GO enrichment results for the genes containing specific nsSNPs > 5 in Qinchuan cattle. Table S6. A summary of genes from θπ in Jiaxian Red. Table S7. A summary of genes from CLR in Jiaxian Red. Table S8. KEGG pathway analysis of Jiaxian Red candidate genes overlapped by θπ and CLR methods. Table S9. GO enrichment of Jiaxian Red candidate genes overlapped by θπ and CLR methods. Table S10. A summary of genes from FST. Table S11. A summary of genes from XP-CLR in Jiaxian Red cattle. Table S12. A summary of genes from FST and XP-EHH in Jiaxian Red cattle. Table S13. Cross-validation (CV) errors for ADMIXTURE ancestry models with K ranging from 2 to 8
Genes (185): BCAR3 STX16 SMARCAD1 LIN52 FGF12 ARB2A SNCA DTNBP1 IFT74 UBR3 ULK4 CENPW ZFR SLC45A1 TULP4 ANO5 PIK3CG SLC17A6 NTRK3 ITGA1 TENM2 EPHA3 ATP1B1 GALNT10 PTPRB FXYD4 KIAA0319L RBM38 GALNTL6 RAB11FIP2 BACH1 PHIP MARCHF6 DMXL1 ALX1 TMTC1 LRRIQ1 NCAM2 RBPMS ACSM3 UCP3 MYLK3 POU2F1 SPOCK1 NUS1 PRRC2C RALGPS1 TMCC1 PHLPP1 NEBL SYBU FAM204A DNAAF4 CYP19A1 KATNAL2 PTPRT AGO2 ST6GAL2 DNAH5 TCP11L2 MAP3K1 ADAMTSL3 BTBD8 HFM1 CLOCK VGLL2 NFIL3 SLC9A9 PTPRQ MPHOSPH6 HHLA2 ARHGAP15 AP4E1 EDAR CHD9 GRIA1 SLAMF7 CETN3 SIMC1 MTMR12 ACAD9 ENAH NCOA1 OR4A15 TMOD3 TMTC2 BARHL2 RFX4 GOLPH3 HDHD2 ATF7IP IQSEC1 NIPAL2 PPIP5K2 LTN1 LRRFIP2 THEMIS DTWD2 DNTTIP2 SHCBP1L CFAP126 SLAIN2 TNFAIP8 TMEM117 PHF14 STT3B CD84 RERE CRLF3 RANBP2 GATB LIN7A SCLT1 MAN2A1 SSBP2 RIC8B GLDN ANKRD17 TRAPPC9 ITSN2 DNAH14 VRK1 ARID2 SCG3 UBR4 EFCAB8 ERI1 AUH ACMSD GRM5 PLCL1 CD244 EXOC1 FAM117A SLAMF1 ACTN2 MAEL SHCBP1 CPLX2 GABPB1 DTNA ABTB3 CNTLN LIMS1 SLC4A8 PIAS2 SNTG1 CHRAC1 RPGRIP1L TOX3 ADD3 DMXL2 MLH1 ADCY5 KRTAP11-1 RUNX1 ROS1 LOXHD1 FAT2 XPNPEP1 SLC2A13 FNBP1 SLC30A5 RIOK2 PICALM THSD7B HSD17B12 IQCM PPP1R12A PLCG2 ZNF25 MRAP2 RNF169 CEBPB CTNNB1 SCAF11 CD48 DLG2 KYNU PSTPIP2 XRCC4 NDFIP2 SENP6 POLR3B PDE8A

Column: 12864_2020_7340_MOESM4_ESM.xlsx-Table_S12-Table_S12_A_summary_of_genes_from_FST_and_XP-EHH_in_Jiaxian_Red_cattle
Genes (17): RIPPLY2 RFX4 SHISA6 SYT1 ESRP1 SRD5A2 PHACTR1 CNTN4 EYA3 GSE1 PTK2B POLR3B CCSER1 RAB11FIP2 ST6GALNAC3 SLAMF1 CYB5R4
